Paper: PMC7527956
Gene lists read by software from the paper's tables and supplementary files (Rummagene). Names were converted to human gene symbols, whatever the organism studied; row order is not kept.

Column: 41598_2020_Article_73067.nxml--gene
Caption: using RNA-Seq expression values was also omitted and is now included below as Table **2**  Trans-eQTLs identified using RNA-Seq expression valuesLOC254312ADAMTS9GPR6LPPR2ISPDSTK32BSPTBN1WNT5AGRIA2ELOVL6TRIM41LHFPL3ISCA1LRRTM3PCDH15GFRA1NCAM1DENND5BITM2BKIF1CCYTSBSEZ6LTROHOMER1KIAA0040C9orf43ADCY3SLC25A13FAM66BFNTBHERC2P2CNTNAP4MYL9PCDH1MDC1RER1HECTD3LRRC41TTLL3LRPAP1SQSTM1GIGYF1KBTBD2LRCH4SEC16ATSSC4B3GAT3OGFOD2THTPACLCN7TRAP1GTF3C1SLC38A7CENPTACADVLG6PC3FN3KTBCDPFN1GGA3SGSHMAP1SUPF1EGLN2PRR12PTOV1NR2F6LZTR1PPIL2TRMUTRMT2AUBA1APEX2GPM6AACN9LGI1ASB13STARD4C5orf53C10orf134BRMS1UBL5FKBP8ZNF630QARSNKAIN1CDNFC19orf2LOC647979FMR1UBN2LOC374890EDN3NBPF15SH3BGRLKCNQ5FUSMPZRDH10ACTN1SYCE2C14orf57HEXAZACNZDHHC8P1CLPBCOBRA1DFFBTMEM222SLC44A5LOC400940GTPBP8CNTN3PRDM8C6orf89COL9A1PORADAP1INTS1NIPAL2FBXW5C10orf125CREB3L1SCYL1USP35CTSDNUDT8LOC100288346OPCMLPCDH20SLITRK1PIGQSPNS1FOXK2KIAA0802NCLNATCAYNACC1C19orf60SCAF1DACT3MYT1XRCC6DCXCHRM3A2BP1MPP3TUBB1CABP7NTNG1KCNJ3CCDC136NCALDGABBR2SNRNP200KIF1ASLMAPDDX56CACNA2D1ZFP41PTERINCENPTSC2MED15SLC25A1ARXRPP40RNF115MTMR14LEO1RNF167MUTBTBD1UQCRC2LOC284578ALDH1A3C19orf50SIX3HTR4LHX6GABRG3XISTWDR63ERI3NLRC4CLEC3BHMGXB3HIST1H1ERXRBFSCN1CREB3RAB1BARFGAP2MAP2K5LOC342346CD2BP2UBE2ZSLC25A19EVI5LMAP2K7PIK3R2TBC1D17ZNF578ELOF1PPP1R14ASIRT2DMWDRPL18ASPDHTMEM184BCBX6
Genes (198): HMGXB3, BTBD1, PIGQ, UBN2, KCNJ3, URI1, SH3BGRL, POR, EDN3, ARFGAP2, SIRT2, MED15, FUS, ZNF578, RXRB, UBA1, CLEC3B, EVI5L, CCDC136, TRIM41, SPTBN1, ADAMTS9, TRO, MTMR14, NBPF15, MYT1, SLITRK1, SCAF1, WNT5A, KIF1A, RER1, GTF3C1, KIF1C, SLMAP, H1-4, SEC16A, FUOM, CD2BP2, MPZ, SPECC1, NACC1, MAP1S, GGA3, PRR12, TMEM184B, HTR4, KCNQ5, NELFB, CRPPA, SNRNP200, DACT3, FMR1, DFFB, ASB13, SLC25A1, CNTN3, PPP1R14A, INTS1, SIX3, TSC2, SGSH, RBFOX1, UBE2Z, SLC44A5, UQCRC2, HOMER1, RNF167, CTSD, CBX6, SDHAF3, UPF1, C6orf89, ERI3, NLRC4, PCDH15, RDH10, DNAI3, MPP3, LRPAP1, FOXK2, ADCY3, DENND5B, THTPA, ASPDH, PTER, USP35, ACTN1, PCDH20, APEX2, LGI1, MMUT, ELOVL6, SYCE2, SLC38A7, XRCC6, ALDH1A3, KIAA0040, TTLL3, MAP2K5, PCDH1, PLPPR2, CLPB, ADAP1, ZACN, TRAP1, KBTBD2, LHX6, FNTB, TUBB1, CNTNAP4, NCALD, NUDT8, CREB3L1, INCENP, CHRM3, FSCN1, STK32B, NIPAL2, ACADVL, FBXW5, ZNF630, CLCN7, NTNG1, ISCA1, RPP40, GABBR2, PPIL2, DCX, TBCD, CREB3, DMWD, ZFP41, CABP7, SLC25A13, PIK3R2, IGIP, LRCH4, NCLN, GIGYF1, SCYL1, SLC25A19, CACNA2D1, RAB1B, TSSC4, BRMS1, HEXA, LRRTM3, PFN1, OPCML, MTCL1, PTOV1, GFRA1, GPR6, MAP2K7, C9orf43, MDC1, LRRC41, OGFOD2, ITM2B, STARD4, ATCAY, LEO1, NCAM1, CENPT, SQSTM1, KXD1, LZTR1, FN3K, B3GAT3, RPL18, NKAIN1, GABRG3, TRMT2A, FKBP8, TBC1D17, CDNF, RNF115, G6PC3, ARX, TRMU, ELOF1, GTPBP8, COL9A1, DDX56, PRDM8, SEZ6L, EGLN2, UBL5, MYL9, GRIA2, TMEM222, SPNS1, REX1BD, HECTD3, LHFPL3, GPM6A, NR2F6, ENO4
